Source: Rummagene, which extracts columns of genes from supplementary tables. Genes are given as human symbols even where the study used another organism, and not in the table's order.

Genes (44): ALG1 ARFGAP1 BMP8A DHX8 FBXO17 FBXW10B FCGBP FCGR3B FOXD4 GOLGA8J GRIN2A H6PD HYDIN IDS ISYNA1 KRTAP5-7 MAGEC1 MROH5 MUC19 MUC5AC MYOZ3 NALF1 NEDD1 NUMA1 OLFM1 OR1D5 OR1N2 PKLR PLPP4 POTEC PPIP5K1 PPP1R9B PRAM1 SAMD9 SDR39U1 SLC52A1 TEX13A THOC5 TPSAB1 TUBB8 UBTFL1 USP17L2 ZDHHC11 ZNF17
Column: mmc2.xlsx-Sheet1-GeneName

Genes (108): ABCA8 ABHD17C ACE2 ACSL1 ADAMTS5 AIG1 ALOX12B ANXA9 APBB1IP ARMC2 ATP8B4 BTBD8 BTBD9 C12orf75 C1R CA11 CACHD1 CD68 CFAP263 CGA CKMT1B CLEC2B COL6A5 CPNE7 CTSO DBP DHRSX DTNA DUSP10 DUSP5 EPB41L3 ERVV-2 F8 FA2H FGD1 FIBCD1 FIBIN FOLR1 FOS GBP4 GCSH GJB3 GJB5 GPNMB HLA-B HSPA1A HSPA2 IFI27 IFI27L2 IFI6 IFT38 IL2RG KRT34 LAMA3 LOC102723407 LRRC37A3 MAGEA1 MAPK4 MCTP1 MLKL MME MR1 MYH8 MYLK3 MYO5C NCAM2 NCF2 OAS2 ORAI3 PDK3 PDK4 PER3 PHLDA3 PKN1 PLCG2 PLEKHF1 PLLP PPEF1 PRKX RASA4B RIMS1 RPGRIP1L SBSPON SCCPDH SEMA6D SLC16A4 SLC16A6 SLC47A1 SLC6A16 SMPDL3A ST6GALNAC2 SYT17 TBC1D8B TC2N TSPAN1 TTYH2 ULBP3 UNC13A XG YPEL2 ZFP36 ZG16B ZNF117 ZNF165 ZNF267 ZNF391 ZNF493 ZNF91
Column: mmc3.xlsx-Sheet1-Gene_Symbol

Paper: PMC11402306
